Source: Rummagene, which extracts columns of genes from supplementary tables. Genes are given as human symbols even where the study used another organism, and not in the table's order.

Genes (8): GGH GRK1 LYSMD3 MED31 MRPL19 POLR2B RPL19 TBP
Column: Table1.DOCX-0-Gene_symbol
Caption: Click here for additional data file

Genes (5): GGH GRK1 LYSMD3 MED31 MRPL19
Column: Table1.DOCX-1-Gene_symbol; Table1.DOCX-3-Gene; Table1.DOCX-4-Gene
Caption: Click here for additional data file

Genes (18): ATF3 BHLHE40 CLOCK FOXO4 GMEB2 HES5 HES7 HEY1 HEY2 HIF1A MAX MGA MNT MXI1 MYC MYCN NPAS2 PAX2
Column: Table1.DOCX-2-NAME
Caption: Click here for additional data file

Paper: PMC9513252
